Paper: PMC5597608 (part 2 of 6)
Source: Rummagene, which extracts columns of genes from supplementary tables. Genes are given as human symbols even where the study used another organism, and not in the table's order.

Column: 41598_2017_10675_MOESM4_ESM.xlsx-Table_S5-Unnamed_16
Caption: genes, motor disease (162 genes), and brain malignancy (1,188 genes) (Fig. 10, Supplement B: **S10A,B**)  Supplement B Part 2
Genes (757): A2M AADAT ABCA4 ABCA8 ABCG2 ABHD3 ABLIM1 ACAN ACTA1 ACTC1 ADAM22 ADAMTS4 ADAMTS9 ADCY1 ADCY3 ADGRA3 ADM2 AGPAT5 AKAP1 AKR1C1 ALDH1A3 ALDH2 ALOX12 ANGPTL4 ANKLE1 ANKRD13B ANKRD18B ANP32B AP3B2 APCDD1L APLN APOE AREG ARFGEF3 ARG2 ARHGAP20 ARHGAP6 ARHGEF16 ARHGEF26 ARL4A ARSI AS3MT ASF1B ASNS ASRGL1 ATAD2 ATF3 ATG9B ATP1B1 ATP2A3 B3GNT5 B4GALNT1 BAIAP2L2 BARD1 BATF3 BCL2 BCL2L11 BEGAIN BEND3 BHLHE40 BHMT BIRC3 BLTP3A BMAL2 BMP6 BMPR1B BRCA1 BRCA2 BRI3BP BRME1 BRSK2 BSN BST2 BTG1 BTG3 C11orf87 C11orf96 C17orf58 C1QL1 C1QTNF2 C1orf21 C2CD4C C2orf72 C5 CA13 CABLES1 CACHD1 CAMK4 CARD9 CARHSP1 CASKIN1 CBLB CBX2 CCDC138 CCDC14 CCDC171 CCDC74B CCL20 CCL28 CCND2 CCNE1 CCNE2 CD274 CD83 CDC25A CDC6 CDC7 CDCA7 CDH2 CDH24 CDHR1 CDK14 CDK2 CDT1 CEBPG CENPK CENPU CENPV CEP15 CERS1 CFAP20DC CGAS CH25H CHAC1 CHAC2 CHAF1B CHDH CHRNA5 CHRNA7 CHST10 CITED4 CKB CLCN5 CLMB CLMN CLMP CLN6 CLSPN CLU CNIH2 COCH COL14A1 COL22A1 COL2A1 COL4A4 COLEC12 COMMD3-BMI1 CRACR2B CRLF1 CSGALNACT1 CSPG5 CST2 CTH CTSV CXCL1 CXCL16 CXCL5 CXCL6 CXCL8 CYP1B1 CYYR1 DACT1 DAPK1 DCLRE1B DCTPP1 DDN DEK DENND2D DERL3 DGKH DHRS13 DHRS3 DIO2 DIPK2A DLX1 DMC1 DNAJC9 DONSON DSCC1 DSN1 DTL E2F1 E2F7 EAF2 EDNRB EEPD1 EFNA5 EGR1 EGR2 EIF4EBP1 ELANE ELOVL2 ELOVL5 ELOVL7 EMILIN2 EMP2 ENO2 ENO3 EPHX1 EPHX4 EPOP ERAP1 EREG ERG ERRFI1 ESM1 ETS2 EVA1C EXO5 EXOSC8 EXPH5 EZH2 EZR F2RL1 FAAP24 FABP5 FAM111B FAM117B FAM161A FAM184A FAM221A FAM241A FAM53A FAM81A FANCA FANCG FANCL FAXC FBLL1 FBXO5 FERMT1 FGFBP3 FGFR3 FKBP5 FLRT2 FLT1 FLT4 FOS FOXD2 FOXO1 FOXQ1 FRMD3 FRRS1L FZD3 FZD5 FZD8 FZD9 GALNT18 GAP43 GCH1 GDF1 GFPT2 GGCT GJA5 GK GLI1 GMNN GNAO1 GPC6 GPR137C GPR150 GPR160 GPR161 GPR3 GPRIN1 GPT2 GRB10 GRM2 GUCY1A2 H3C1 H3C10 H3C3 HAPLN3 HAS3 HCN3 HELLS HENMT1 HERC5 HES4 HES6 HHEX HIVEP3 HLA-A HLA-B HLA-C HMCN1 HMOX1 HNRNPAB HOMER1 HPDL HPSE HRH1 HSD17B6 HSPA1L HTRA3 ICAM1 ICOSLG ID2 IFI27 IGFBP1 IGFBP3 IGSF10 IGSF3 IL11 IL12RB2 IL17D IL17RB IL17RD IL21R IL27RA IL6 IMPA2 INHBE INSR IQCB1 IRAK3 IRAK4 IRF2BPL IRX3 IRX5 ISG20 ISM2 ISOC1 ITGA1 ITGA2 ITGA2B ITGA6 ITPR3 ITPRIP ITPRIPL1 IVNS1ABP JAM2 JDP2 KCNC4 KCNG1 KCNK2 KCNQ5 KCNT2 KCTD12 KCTD14 KHK KIAA0040 KIF1A KIF5C KISS1R KITLG KLF10 KLF11 KLF4 KLF5 KLHL13 KLHL23 KLHL41 KLHL42 KREMEN1 KREMEN2 KRT16 L2HGDH LAIR1 LAMA1 LAMC2 LCP1 LDAF1 LEF1 LEP LHFPL2 LMNB1 LMNTD1 LMO4 LRATD2 LRFN4 LRP11 LRP8 LRRC8B LRRC8C LRRCC1 LRRN3 LTBP1 LXN LYPD5 LYPD6 MALL MAMDC4 MAN1C1 MANEAL MAP3K8 MARCKSL1 MARK1 MASP1 MBNL3 MBOAT1 MCM10 MCM2 MCM3 MCM4 MCM7 MCUB MEDAG MELTF MEOX2 MFAP5 MKX MMD MME MMRN2 MOCOS MSH2 MSH6 MT3 MTAP MTHFD2 MTURN MYB MYBL1 MYBL2 MYH11 MYO19 N4BP3 NALF1 NAMPT NASP NAV2 NCOA7 NCR3LG1 NDRG1 NECAB1 NECTIN1 NEMP1 NEMP2 NETO2 NFATC1 NFATC2 NFIB NFKB1 NFKBIA NHSL1 NHSL3 NIBAN1 NKX3-1 NLRP1 NOD1 NOD2 NOP56 NOS2 NPAT NPIPA1 NPIPA2 NPTX2 NR2C2AP NR4A1 NR4A2 NR5A2 NRCAM NRGN NRP2 NT5C3A NT5M NTN1 NTNG1 NUDT8 NUP210 NXT1 OAS3 OASL OGFRL1 OLFM1 OLFML2A OLR1 OPCML ORC1 OSBPL6 OTULINL OXT P2RX7 P4HA3 PABPC4L PALM2AKAP2 PAQR4 PARD6A PARM1 PASK PCBP3 PCK2 PCLAF PCNA PCOLCE2 PCSK9 PDE4B PDE4C PDE4D PDE7A PDK4 PDLIM3 PEG10 PER3 PGLYRP2 PHGDH PIEZO2 PIK3R3 PIM1 PITPNC1 PKIA PKLR PKMYT1 PLAT PLCE1 PLCL1 PLSCR4 PLXNA2 PMAIP1 PMP22 PNP POLA1 POLD3 POLE POLE2 POPDC1 POSTN POTEI POU6F1 PPAT PPM1E PPP1R14C PRIM1 PROCA1 PROSER2 PRPS2 PRR19 PRRG4 PSAT1 PSIP1 PSMC3IP PSMG1 PSPH PTGER3 PTGS2 PTHLH PTPN3 PTPRB PTPRO PYGO1 RAB15 RAB27A RABGEF1 RAD51 RAD9B RADIL RAMP1 RAPGEF5 RAPH1 RASD1 RASD2 RASGRP3 RASL11B RBBP8 RDH10 RELB RELL1 RERG RETREG1 RFC2 RFC4 RFLNA RFX2 RFXAP RGS16 RGS2 RGS7BP RHEBL1 RHOU RIBC2 RIMS2 RMI1 RMI2 RNF138 RNF144A RNF157 RNF19B ROR1 RORA RPL10L RPP25 RPS6KA5 RRM2 RUNDC3B RUNX3 S100A9 S1PR3 SAC3D1 SAMD1 SAMD5 SCARA3 SCLY SCUBE2 SDC4 SEL1L3 SEMA6A SERPINE2 SESN2 SFI1 SGCD SH2D2A SH2D4A SH3PXD2B SHISA2 SIAH1 SIDT1 SLBP SLC16A1 SLC16A6 SLC1A4 SLC1A5 SLC25A19 SLC25A29 SLC25A35 SLC2A4 SLC38A1 SLC39A8 SLC3A2 SLC43A1 SLC43A3 SLC44A1 SLC47A1 SLC6A15 SLC6A17 SLC6A9 SLC7A11 SLC7A2 SLC7A5 SLCO4A1 SLFN11 SLFN13 SLIT2 SMAD6 SMAD9 SMOC1 SNCA SOD2 SOX4 SP4 SPAG1 SPDYA SPINT1 SPIRE2 SPTBN2 SRSF12 SSX2IP ST6GAL1 ST6GAL2 ST6GALNAC2 STAT5A STEAP1 STEAP1B STK26 STRA6 STRIP2 STX11 STXBP6 SULF1 SVEP1 SYBU SYNE2 SYTL3 TAF4B TBX19 TCF19 TCIM TEK TENM3 TEX15 TFAP2A TFAP4 TFPI2 TFR2 TFRC TGFB1 TGFB3 TGFBR3L TGIF1 TGIF2 THBD THEMIS2 THRB TIFA TIMP3 TIPIN TIRAP TLCD1 TLCD3A TLE2 TLR9 TMEM100 TMEM151A TMEM200B TMEM201 TMEM221 TMEM62 TMPO TMTC1 TMTC2 TMTC4 TNFAIP3 TNFAIP8 TNFRSF19 TNFRSF21 TNFSF15 TNFSF9 TPD52 TPPP TRABD2A TRAF1 TREX1 TRIB1 TRIB3 TRIM47 TRPA1 TSLP TTC39C TUBA3C TUBA3D TUBA4A TUBB2B TUBB4A TXNRD1 TYMS TYRO3 ULBP1 UPP1 USP1 USP28 USP37 VASH1 VASH2 VCAM1 VCAN VGF VLDLR VSIG10 VTN WDHD1 WDR17 WDR76 WNT9A XYLB XYLT1 YPEL1 ZC3H12C ZCWPW1 ZDHHC14 ZFPM2 ZNF214 ZNF367 ZNF488 ZNF724 ZNG1F ZNRF2 ZNRF3

Column: 41598_2017_10675_MOESM4_ESM.xlsx-Table_S5-Unnamed_17
Caption: genes, motor disease (162 genes), and brain malignancy (1,188 genes) (Fig. 10, Supplement B: **S10A,B**)  Supplement B Part 2
Genes (156): ABAT ABCA4 ACOX2 ADAMTS14 ADAP2 ADRA2C AJAP1 ALOX12 AOX1 ARHGEF3 ATP6V1G2 BMP4 CALCRL CAPS CCDC102B CDK15 CDKN2B CDX1 CEACAM19 CLU COL2A1 COLQ CPA4 CTF1 CYRIA DCDC2 DEMA1 DENND2A DMPK DNAH8 ECSCR EDN1 EGF ENTREP2 ERAP1 ESPNL EXTL1 F2RL2 FABP4 FAM117A FAXDC2 FBXO6 FOXQ1 FRMD4B FZD2 FZD4 GBP1 GJC1 GLIS1 H2AC6 H3C4 HDAC5 HLA-A HLA-B HLA-C HRCT1 HSPB8 IGFN1 IL17RE IQSEC3 IRAK4 IRF9 ITGB1BP2 KALRN KIF20A KISS1 KLHL30 KMO KRTAP1-5 KRTAP2-3 KRTAP4-9 LASP1NB LDHD LOXL4 LY6K LYRM9 MAP2K3 MEST MPP4 MSTN MT1E MT1F MXRA8 NAALADL1 NAP1L3 NDRG4 NFKB1 NLRP1 NOD2 NRXN2 NYAP1 OLFML1 OLFML2B OLFML3 OSR1 OXT P2RX7 PEX11G PGLYRP2 PGM5 PIK3IP1 PLCH2 PLPP7 POLD4 PPARG PPM1H PPP2R2B PRC1 PRR16 PRRT1 PSCA PYROXD2 RAB30 RACGAP1 RAG1 RCAN2 RDH5 RGN RIN2 RPS6KL1 RXFP1 SAPCD2 SATB1 SELENOP SELPLG SEMA7A SERPINB7 SH3TC2 SLC2A12 SLC30A1 SLC31A2 SNCG SPRED3 SPTBN5 SRP19 TCP11L2 TENT5B TGFB1 THEMIS TIRAP TLL2 TLR9 TMC6 TMEM150A TMEM40 TMEM42 TMT1B TREX1 TRIP6 TRPV2 TXNIP UQCC3 USP9Y ZNF365 ZNF671 ZSCAN30

Column: 41598_2017_10675_MOESM4_ESM.xlsx-Table_S5-Unnamed_18
Caption: genes, motor disease (162 genes), and brain malignancy (1,188 genes) (Fig. 10, Supplement B: **S10A,B**)  Supplement B Part 2
Genes (893): A2M AADAT ABAT ABCA4 ABCA8 ABCG2 ABHD3 ABLIM1 ACAN ACOX2 ACTA1 ACTC1 ADAM22 ADAMTS14 ADAMTS4 ADAMTS9 ADAP2 ADCY1 ADCY3 ADGRA3 ADM2 ADRA2C AGPAT5 AJAP1 AKAP1 AKR1C1 ALDH1A3 ALDH2 ALOX12 ANGPTL4 ANKLE1 ANKRD13B ANKRD18B ANP32B AOX1 AP3B2 APCDD1L APLN APOE AREG ARFGEF3 ARG2 ARHGAP20 ARHGAP6 ARHGEF16 ARHGEF26 ARHGEF3 ARL4A ARSI AS3MT ASF1B ASNS ASRGL1 ATAD2 ATF3 ATG9B ATP1B1 ATP2A3 ATP6V1G2 B3GNT5 B4GALNT1 BAIAP2L2 BARD1 BATF3 BCL2 BCL2L11 BEGAIN BEND3 BHLHE40 BHMT BIRC3 BLTP3A BMAL2 BMP4 BMP6 BMPR1B BRCA1 BRCA2 BRI3BP BRME1 BRSK2 BSN BST2 BTG1 BTG3 C11orf87 C11orf96 C17orf58 C1QL1 C1QTNF2 C1orf21 C2CD4C C2orf72 C5 CA13 CABLES1 CACHD1 CALCRL CAMK4 CAPS CARD9 CARHSP1 CASKIN1 CBLB CBX2 CCDC102B CCDC138 CCDC14 CCDC171 CCDC74B CCL20 CCL28 CCND2 CCNE1 CCNE2 CD274 CD83 CDC25A CDC6 CDC7 CDCA7 CDH2 CDH24 CDHR1 CDK14 CDK15 CDK2 CDKN2B CDT1 CDX1 CEACAM19 CEBPG CENPK CENPU CENPV CEP15 CERS1 CFAP20DC CGAS CH25H CHAC1 CHAC2 CHAF1B CHDH CHRNA5 CHRNA7 CHST10 CITED4 CKB CLCN5 CLMB CLMN CLMP CLN6 CLSPN CLU CNIH2 COCH COL14A1 COL22A1 COL2A1 COL4A4 COLEC12 COLQ COMMD3-BMI1 CPA4 CRACR2B CRLF1 CSGALNACT1 CSPG5 CST2 CTF1 CTH CTSV CXCL1 CXCL16 CXCL5 CXCL6 CXCL8 CYP1B1 CYRIA CYYR1 DACT1 DAPK1 DCDC2 DCLRE1B DCTPP1 DDN DEK DEMA1 DENND2A DENND2D DERL3 DGKH DHRS13 DHRS3 DIO2 DIPK2A DLX1 DMC1 DMPK DNAH8 DNAJC9 DONSON DSCC1 DSN1 DTL E2F1 E2F7 EAF2 ECSCR EDN1 EDNRB EEPD1 EFNA5 EGF EGR1 EGR2 EIF4EBP1 ELANE ELOVL2 ELOVL5 ELOVL7 EMILIN2 EMP2 ENO2 ENO3 ENTREP2 EPHX1 EPHX4 EPOP ERAP1 EREG ERG ERRFI1 ESM1 ESPNL ETS2 EVA1C EXO5 EXOSC8 EXPH5 EXTL1 EZH2 EZR F2RL1 F2RL2 FAAP24 FABP4 FABP5 FAM111B FAM117A FAM117B FAM161A FAM184A FAM221A FAM241A FAM53A FAM81A FANCA FANCG FANCL FAXC FAXDC2 FBLL1 FBXO5 FBXO6 FERMT1 FGFBP3 FGFR3 FKBP5 FLRT2 FLT1 FLT4 FOS FOXD2 FOXO1 FOXQ1 FRMD3 FRMD4B FRRS1L FZD2 FZD3 FZD4 FZD5 FZD8 FZD9 GALNT18 GAP43 GBP1 GCH1 GDF1 GFPT2 GGCT GJA5 GJC1 GK GLI1 GLIS1 GMNN GNAO1 GPC6 GPR137C GPR150 GPR160 GPR161 GPR3 GPRIN1 GPT2 GRB10 GRM2 GUCY1A2 H2AC6 H3C1 H3C10 H3C3 H3C4 HAPLN3 HAS3 HCN3 HDAC5 HELLS HENMT1 HERC5 HES4 HES6 HHEX HIVEP3 HLA-A HLA-B HLA-C HMCN1 HMOX1 HNRNPAB HOMER1 HPDL HPSE HRCT1 HRH1 HSD17B6 HSPA1L HSPB8 HTRA3 ICAM1 ICOSLG ID2 IFI27 IGFBP1 IGFBP3 IGFN1 IGSF10 IGSF3 IL11 IL12RB2 IL17D IL17RB IL17RD IL17RE IL21R IL27RA IL6 IMPA2 INHBE INSR IQCB1 IQSEC3 IRAK3 IRAK4 IRF2BPL IRF9 IRX3 IRX5 ISG20 ISM2 ISOC1 ITGA1 ITGA2 ITGA2B ITGA6 ITGB1BP2 ITPR3 ITPRIP ITPRIPL1 IVNS1ABP JAM2 JDP2 KALRN KCNC4 KCNG1 KCNK2 KCNQ5 KCNT2 KCTD12 KCTD14 KHK KIAA0040 KIF1A KIF20A KIF5C KISS1 KISS1R KITLG KLF10 KLF11 KLF4 KLF5 KLHL13 KLHL23 KLHL30 KLHL41 KLHL42 KMO KREMEN1 KREMEN2 KRT16 KRTAP1-5 KRTAP2-3 KRTAP4-9 L2HGDH LAIR1 LAMA1 LAMC2 LASP1NB LCP1 LDAF1 LDHD LEF1 LEP LHFPL2 LMNB1 LMNTD1 LMO4 LOXL4 LRATD2 LRFN4 LRP11 LRP8 LRRC8B LRRC8C LRRCC1 LRRN3 LTBP1 LXN LY6K LYPD5 LYPD6 LYRM9 MALL MAMDC4 MAN1C1 MANEAL MAP2K3 MAP3K8 MARCKSL1 MARK1 MASP1 MBNL3 MBOAT1 MCM10 MCM2 MCM3 MCM4 MCM7 MCUB MEDAG MELTF MEOX2 MEST MFAP5 MKX MMD MME MMRN2 MOCOS MPP4 MSH2 MSH6 MSTN MT1E MT1F MT3 MTAP MTHFD2 MTURN MXRA8 MYB MYBL1 MYBL2 MYH11 MYO19 N4BP3 NAALADL1 NALF1 NAMPT NAP1L3 NASP NAV2 NCOA7 NCR3LG1 NDRG1 NDRG4 NECAB1 NECTIN1 NEMP1 NEMP2 NETO2 NFATC1 NFATC2 NFIB NFKB1 NFKBIA NHSL1 NHSL3 NIBAN1 NKX3-1 NLRP1 NOD1 NOD2 NOP56 NOS2 NPAT NPIPA1 NPIPA2 NPTX2 NR2C2AP NR4A1 NR4A2 NR5A2 NRCAM NRGN NRP2 NRXN2 NT5C3A NT5M NTN1 NTNG1 NUDT8 NUP210 NXT1 NYAP1 OAS3 OASL OGFRL1 OLFM1 OLFML1 OLFML2A OLFML2B OLFML3 OLR1 OPCML ORC1 OSBPL6 OSR1 OTULINL OXT P2RX7 P4HA3 PABPC4L PALM2AKAP2 PAQR4 PARD6A PARM1 PASK PCBP3 PCK2 PCLAF PCNA PCOLCE2 PCSK9 PDE4B PDE4C PDE4D PDE7A PDK4 PDLIM3 PEG10 PER3 PEX11G PGLYRP2 PGM5 PHGDH PIEZO2 PIK3IP1 PIK3R3 PIM1 PITPNC1 PKIA PKLR PKMYT1 PLAT PLCE1 PLCH2 PLCL1 PLPP7 PLSCR4 PLXNA2 PMAIP1 PMP22 PNP POLA1 POLD3 POLD4 POLE POLE2 POPDC1 POSTN POTEI POU6F1 PPARG PPAT PPM1E PPM1H PPP1R14C PPP2R2B PRC1 PRIM1 PROCA1 PROSER2 PRPS2 PRR16 PRR19 PRRG4 PRRT1 PSAT1 PSCA PSIP1 PSMC3IP PSMG1 PSPH PTGER3 PTGS2 PTHLH PTPN3 PTPRB PTPRO PYGO1 PYROXD2 RAB15 RAB27A RAB30 RABGEF1 RACGAP1 RAD51 RAD9B RADIL RAG1 RAMP1 RAPGEF5 RAPH1 RASD1 RASD2 RASGRP3 RASL11B RBBP8 RCAN2 RDH10 RDH5 RELB RELL1 RERG RETREG1 RFC2 RFC4 RFLNA RFX2 RFXAP RGN RGS16 RGS2 RGS7BP RHEBL1 RHOU RIBC2 RIMS2 RIN2 RMI1 RMI2 RNF138 RNF144A RNF157 RNF19B ROR1 RORA RPL10L RPP25 RPS6KA5 RPS6KL1 RRM2 RUNDC3B RUNX3 RXFP1 S100A9 S1PR3 SAC3D1 SAMD1 SAMD5 SAPCD2 SATB1 SCARA3 SCLY SCUBE2 SDC4 SEL1L3 SELENOP SELPLG SEMA6A SEMA7A SERPINB7 SERPINE2 SESN2 SFI1 SGCD SH2D2A SH2D4A SH3PXD2B SH3TC2 SHISA2 SIAH1 SIDT1 SLBP SLC16A1 SLC16A6 SLC1A4 SLC1A5 SLC25A19 SLC25A29 SLC25A35 SLC2A12 SLC2A4 SLC30A1 SLC31A2 SLC38A1 SLC39A8 SLC3A2 SLC43A1 SLC43A3 SLC44A1 SLC47A1 SLC6A15 SLC6A17 SLC6A9 SLC7A11 SLC7A2 SLC7A5 SLCO4A1 SLFN11 SLFN13 SLIT2 SMAD6 SMAD9 SMOC1 SNCA SNCG SOD2 SOX4 SP4 SPAG1 SPDYA SPINT1 SPIRE2 SPRED3 SPTBN2 SPTBN5 SRP19 SRSF12 SSX2IP ST6GAL1 ST6GAL2 ST6GALNAC2 STAT5A STEAP1 STEAP1B STK26 STRA6 STRIP2 STX11 STXBP6 SULF1 SVEP1 SYBU SYNE2 SYTL3 TAF4B TBX19 TCF19 TCIM TCP11L2 TEK TENM3 TENT5B TEX15 TFAP2A TFAP4 TFPI2 TFR2 TFRC TGFB1 TGFB3 TGFBR3L TGIF1 TGIF2 THBD THEMIS THEMIS2 THRB TIFA TIMP3 TIPIN TIRAP TLCD1 TLCD3A TLE2 TLL2 TLR9 TMC6 TMEM100 TMEM150A TMEM151A TMEM200B TMEM201 TMEM221 TMEM40 TMEM42 TMEM62 TMPO TMT1B TMTC1 TMTC2 TMTC4 TNFAIP3 TNFAIP8 TNFRSF19 TNFRSF21 TNFSF15 TNFSF9 TPD52 TPPP TRABD2A TRAF1 TREX1 TRIB1 TRIB3 TRIM47 TRIP6 TRPA1 TRPV2 TSLP TTC39C TUBA3C TUBA3D TUBA4A TUBB2B TUBB4A TXNIP TXNRD1 TYMS TYRO3 ULBP1 UPP1 UQCC3 USP1 USP28 USP37 USP9Y VASH1 VASH2 VCAM1 VCAN VGF VLDLR VSIG10 VTN WDHD1 WDR17 WDR76 WNT9A XYLB XYLT1 YPEL1 ZC3H12C ZCWPW1 ZDHHC14 ZFPM2 ZNF214 ZNF365 ZNF367 ZNF488 ZNF671 ZNF724 ZNG1F ZNRF2 ZNRF3 ZSCAN30

Column: 41598_2017_10675_MOESM4_ESM.xlsx-Table_S5-Unnamed_19
Caption: genes, motor disease (162 genes), and brain malignancy (1,188 genes) (Fig. 10, Supplement B: **S10A,B**)  Supplement B Part 2
Genes (356): ABCA4 ABCG2 ABHD3 ACTA1 ADAM22 ADAMTS10 ADAMTS4 ADCY3 ADGRL2 ADM2 ALOX12 ANK1 ANKLE1 ANKRD13B APCDD1L APLN AREG ARHGAP6 ARHGEF26 AS3MT ASNS ATF3 ATG9B ATP1B2 B4GALNT1 BATF3 BCL2 BCL2L11 BEND3 BHMT BIRC3 BLTP3A BMAL2 BRCA1 BRME1 BST2 C17orf58 C1QTNF1 C1QTNF2 C5 CACHD1 CAMK4 CASP2 CBLB CBX2 CCL11 CCL2 CCL26 CCL5 CCNE1 CCNE2 CD83 CDCA7 CDH24 CDT1 CERS1 CFAP20DC CGAS CH25H CHAC1 CHAC2 CHAF1B CHRNA5 CHST15 CISH CLMP CLSPN CLU CMKLR1 CNIH2 COCH COL14A1 COL22A1 COL2A1 COL4A4 COL6A3 CSPG5 CST2 CTSV CXCL1 CXCL5 CXCL6 CYP1B1 CYTIP DCSTAMP DDN DERL3 DIO2 DONSON E2F7 EAF2 EGR1 EGR2 EGR3 EGR4 ELOVL2 ENC1 ERAP1 ERRFI1 EZH2 FABP5 FAM111B FAM117B FAM161A FAM184A FAM221A FAM81A FBLN7 FGFR3 FLRT2 FLT1 FOS FOXQ1 FZD5 FZD8 GALNT18 GAP43 GCH1 GDF1 GFPT2 GLI1 GNAO1 GPC6 GRIN2A GUCY1B1 H3C10 H3C3 HAS3 HELLS HERC5 HES4 HES6 HEYL HIVEP3 HLA-A HLA-B HLA-C HMCN1 HPDL HPSE HRH1 HS3ST1 HSPA1L HTRA3 ICAM1 IL17RB IL27RA IL6 IMPA2 INHBE IRAK3 IRAK4 ITGA2 ITPR3 ITPRIPL1 JDP2 KCNA1 KCNC4 KCNG1 KCNK2 KCNQ5 KCNT2 KCTD12 KCTD14 KHK KLF11 KLF4 KLHL23 KREMEN2 LAMA1 LEF1 LMNB1 LRP11 LRRC8B LRRC8C LXN LYPD6 MARCKSL1 MBNL3 MCM3 MCM4 MCM6 MEOX1 MEX3B MME MMP11 MOCOS MSH2 MSH6 MYB MYO19 NALF1 NAV2 NCR3LG1 NEMP1 NFATC2 NFKB1 NHSL1 NIBAN1 NLRP1 NOD2 NOS2 NPAS4 NR2C2AP NR3C2 NR4A1 NRCAM NRP2 NT5M NTN1 NTRK3 NUP210 OAS3 OLFML2A OLR1 ORC1 OSBPL6 OXT P2RX7 PAQR4 PASK PCK2 PDE4B PDE7A PEG10 PER3 PGLYRP2 PHGDH PIEZO2 PIK3R3 PIM1 PITX1 PLCE1 PLXNA4 PMAIP1 PMP22 POSTN POTEI PPAT PPM1E PRIM1 PRPS2 PRRG4 PSAT1 PSIP1 PTGDR2 PTGS2 RADIL RAMP1 RAPH1 RASD1 RASL11B RBBP8 RDH10 RELB RELL1 RERG RETREG1 RFLNA RGS16 RGS2 RIBC2 RIMS2 RMI1 RPL10L RPP25 S1PR3 SCARA3 SCLY SCN11A SCUBE3 SEMA6A SERPINE2 SETBP1 SH2D4A SLC16A6 SLC1A4 SLC25A19 SLC2A4 SLC38A1 SLC39A8 SLC43A1 SLC43A3 SLC47A1 SLC6A17 SLC6A9 SLC7A2 SLCO2A1 SLFN11 SLFN13 SLIT2 SORBS1 SOX4 SPATA13 SPINT1 SSX2IP ST6GAL2 ST8SIA1 STRA6 STRIP2 STUM SULF1 SVEP1 SYNE2 TCIM TENM4 TEX15 TFAP4 TFPI2 TFR2 TGFB1 TGFB3 TGIF2 TGM2 THBD THEMIS2 THRB TIMP3 TIRAP TLE2 TLR9 TMEM100 TMEM201 TMTC1 TNC TNFAIP3 TNFAIP6 TNFAIP8 TRABD2A TRAF1 TREH TREX1 TRPA1 TRPV4 TSLP TUBA3C TUBA3D TUBB4A TYRO3 ULBP1 USP1 USP37 VASH1 VASH2 VCAM1 VCAN VLDLR WDHD1 WDR76 WNT9A XYLB XYLT1 YPEL1 ZNF214 ZNF367 ZNRF3

Column: 41598_2017_10675_MOESM4_ESM.xlsx-Table_S5-Unnamed_20
Caption: genes, motor disease (162 genes), and brain malignancy (1,188 genes) (Fig. 10, Supplement B: **S10A,B**)  Supplement B Part 2
Genes (48): ABCA4 ADORA2A ALOX12 CDKN2B CLU COL2A1 CYP26B1 CYS1 DGKB DNAH8 ENTREP2 ERAP1 FABP4 FOXQ1 FRMD4B H2AC6 HLA-A HLA-B HLA-C HRCT1 IQSEC3 IRAK4 IRF9 KISS1 KLHL30 KRTAP4-9 LY6K LYRM9 MPP4 MRPL53 MT1F NFKB1 NLRP1 NOD2 OXT P2RX7 PGLYRP2 PSCA RASA4B RXFP1 SERPINB7 SH3TC2 SNCG TENT5B TGFB1 TIRAP TLR9 TREX1

Column: 41598_2017_10675_MOESM4_ESM.xlsx-Table_S5-Unnamed_21
Caption: genes, motor disease (162 genes), and brain malignancy (1,188 genes) (Fig. 10, Supplement B: **S10A,B**)  Supplement B Part 2
Genes (384): ABCA4 ABCG2 ABHD3 ACTA1 ADAM22 ADAMTS10 ADAMTS4 ADCY3 ADGRL2 ADM2 ADORA2A ALOX12 ANK1 ANKLE1 ANKRD13B APCDD1L APLN AREG ARHGAP6 ARHGEF26 AS3MT ASNS ATF3 ATG9B ATP1B2 B4GALNT1 BATF3 BCL2 BCL2L11 BEND3 BHMT BIRC3 BLTP3A BMAL2 BRCA1 BRME1 BST2 C17orf58 C1QTNF1 C1QTNF2 C5 CACHD1 CAMK4 CASP2 CBLB CBX2 CCL11 CCL2 CCL26 CCL5 CCNE1 CCNE2 CD83 CDCA7 CDH24 CDKN2B CDT1 CERS1 CFAP20DC CGAS CH25H CHAC1 CHAC2 CHAF1B CHRNA5 CHST15 CISH CLMP CLSPN CLU CMKLR1 CNIH2 COCH COL14A1 COL22A1 COL2A1 COL4A4 COL6A3 CSPG5 CST2 CTSV CXCL1 CXCL5 CXCL6 CYP1B1 CYP26B1 CYS1 CYTIP DCSTAMP DDN DERL3 DGKB DIO2 DNAH8 DONSON E2F7 EAF2 EGR1 EGR2 EGR3 EGR4 ELOVL2 ENC1 ENTREP2 ERAP1 ERRFI1 EZH2 FABP4 FABP5 FAM111B FAM117B FAM161A FAM184A FAM221A FAM81A FBLN7 FGFR3 FLRT2 FLT1 FOS FOXQ1 FRMD4B FZD5 FZD8 GALNT18 GAP43 GCH1 GDF1 GFPT2 GLI1 GNAO1 GPC6 GRIN2A GUCY1B1 H2AC6 H3C10 H3C3 HAS3 HELLS HERC5 HES4 HES6 HEYL HIVEP3 HLA-A HLA-B HLA-C HMCN1 HPDL HPSE HRCT1 HRH1 HS3ST1 HSPA1L HTRA3 ICAM1 IL17RB IL27RA IL6 IMPA2 INHBE IQSEC3 IRAK3 IRAK4 IRF9 ITGA2 ITPR3 ITPRIPL1 JDP2 KCNA1 KCNC4 KCNG1 KCNK2 KCNQ5 KCNT2 KCTD12 KCTD14 KHK KISS1 KLF11 KLF4 KLHL23 KLHL30 KREMEN2 KRTAP4-9 LAMA1 LEF1 LMNB1 LRP11 LRRC8B LRRC8C LXN LY6K LYPD6 LYRM9 MARCKSL1 MBNL3 MCM3 MCM4 MCM6 MEOX1 MEX3B MME MMP11 MOCOS MPP4 MRPL53 MSH2 MSH6 MT1F MYB MYO19 NALF1 NAV2 NCR3LG1 NEMP1 NFATC2 NFKB1 NHSL1 NIBAN1 NLRP1 NOD2 NOS2 NPAS4 NR2C2AP NR3C2 NR4A1 NRCAM NRP2 NT5M NTN1 NTRK3 NUP210 OAS3 OLFML2A OLR1 ORC1 OSBPL6 OXT P2RX7 PAQR4 PASK PCK2 PDE4B PDE7A PEG10 PER3 PGLYRP2 PHGDH PIEZO2 PIK3R3 PIM1 PITX1 PLCE1 PLXNA4 PMAIP1 PMP22 POSTN POTEI PPAT PPM1E PRIM1 PRPS2 PRRG4 PSAT1 PSCA PSIP1 PTGDR2 PTGS2 RADIL RAMP1 RAPH1 RASA4B RASD1 RASL11B RBBP8 RDH10 RELB RELL1 RERG RETREG1 RFLNA RGS16 RGS2 RIBC2 RIMS2 RMI1 RPL10L RPP25 RXFP1 S1PR3 SCARA3 SCLY SCN11A SCUBE3 SEMA6A SERPINB7 SERPINE2 SETBP1 SH2D4A SH3TC2 SLC16A6 SLC1A4 SLC25A19 SLC2A4 SLC38A1 SLC39A8 SLC43A1 SLC43A3 SLC47A1 SLC6A17 SLC6A9 SLC7A2 SLCO2A1 SLFN11 SLFN13 SLIT2 SNCG SORBS1 SOX4 SPATA13 SPINT1 SSX2IP ST6GAL2 ST8SIA1 STRA6 STRIP2 STUM SULF1 SVEP1 SYNE2 TCIM TENM4 TENT5B TEX15 TFAP4 TFPI2 TFR2 TGFB1 TGFB3 TGIF2 TGM2 THBD THEMIS2 THRB TIMP3 TIRAP TLE2 TLR9 TMEM100 TMEM201 TMTC1 TNC TNFAIP3 TNFAIP6 TNFAIP8 TRABD2A TRAF1 TREH TREX1 TRPA1 TRPV4 TSLP TUBA3C TUBA3D TUBB4A TYRO3 ULBP1 USP1 USP37 VASH1 VASH2 VCAM1 VCAN VLDLR WDHD1 WDR76 WNT9A XYLB XYLT1 YPEL1 ZNF214 ZNF367 ZNRF3

Column: 41598_2017_10675_MOESM4_ESM.xlsx-Table_S5-Unnamed_22
Caption: genes, motor disease (162 genes), and brain malignancy (1,188 genes) (Fig. 10, Supplement B: **S10A,B**)  Supplement B Part 2
Genes (401): ABCA4 ABCB1 ABCG2 ABLIM2 ACTA1 ACTC1 ACVR1C ADAMTSL4 ADGRL2 ADM2 AGPAT5 AKR1C1 ALDH1A3 ALOX12 ANGPTL4 ANK3 ANKLE1 ANKRD13B AP3B2 APLN AREG ARFGEF3 ARG2 ASNS ATF3 ATG9B ATP1B2 BATF3 BEND3 BHLHE40 BHMT BIRC3 BMAL2 BMP6 BMPER BRME1 BRSK2 C17orf58 C1QTNF1 C1QTNF2 C2orf72 CAB39L CACHD1 CACNB4 CBX2 CCL2 CCL20 CCL26 CCND2 CCNE1 CCNE2 CD274 CDC25A CDCA7 CDH2 CDT1 CELSR1 CFAP20DC CGAS CH25H CHAC1 CHAC2 CHAF1B CHAT CHRNA5 CISH CLMP CLSPN CLU CNGA3 CNIH2 COCH COL22A1 COL25A1 COL2A1 COL4A4 CREB5 CSPG5 CTSV CXCL1 CXCL6 CXCL8 CYP1B1 CYP27B1 CYTIP DAW1 DDN DERL3 DGKI DHRS13 DHRS3 DIO2 DKK2 DLGAP1 DONSON DUOX2 E2F7 EFEMP1 EGR1 EGR2 EGR3 ELAPOR2 ENC1 ENO3 EPOP ERAP1 EREG ERG ERMN ESM1 ETS2 EXOSC8 EZH2 EZR F3 FABP5 FAM111B FAM161A FAM184A FAM221A FAM81A FANCL FNDC1 FOS FOXA1 FOXQ1 GAL GALNT18 GAP43 GATA6 GCH1 GDF6 GFPT2 GJA5 GLI1 GPR68 GPRC5B GPT2 H3C1 H3C10 H3C3 HAS3 HELLS HERC5 HES4 HES6 HLA-A HLA-B HLA-C HMCN1 HPDL HPSE HRH1 HS3ST1 HSPA1L ICAM1 ID2 IFNAR2 IGFBP5 IL27RA IL6 IMPA2 INHBE IRAK4 ITGA2 ITPR3 IVNS1ABP JAK3 JAM2 JDP2 KCNC4 KCNQ5 KCTD12 KHK KIF1A KLF11 KLF4 KLF5 KREMEN2 KRT14 KRT16 KRT18 KRT9 LACC1 LEP LHFPL2 LOX LRP8 LRRC17 LRRC8B LRRC8C LRRN3 LRRN4 LY6G5B LYPD6 LYPD6B MANEAL MAP3K8 MARCKSL1 MCM3 MEDAG MEST MFAP5 MISP MOCOS MSH6 MT3 MTAP MXRA5 MYB MYH2 MYO19 N4BP3 NALF1 NAV2 NCR3LG1 NDP NEB NFIB NFKB1 NFKBIA NIBAN1 NLRP1 NOD2 NOP56 NOS2 NPIPA1 NPIPB4 NR2C2AP NR3C2 NR4A1 NR4A2 NRCAM NRP2 NTN1 NTRK3 OLFML2A OLR1 OPCML OR2W3 ORC1 OSBPL6 OXT P2RX5 P2RX7 PADI2 PAQR4 PASK PCK2 PCSK9 PDXP PEG10 PGLYRP2 PHGDH PIM1 PITX1 PKLR PKP1 PLAT PMAIP1 PMP22 POLE2 POSTN POTEI PPAT PPM1E PRG4 PROSER2 PRPS2 PRRG4 PSAT1 PTGS2 PTHLH PTPRB RAD9B RAMP1 RAPGEF5 RAPH1 RASD1 RASGRP1 RASGRP3 RBBP8 RDH10 RELB RERG RETREG1 RFLNA RGS16 RGS2 ROR1 RORA RPL10L RPP25 RRAGD RTL9 RUNX1 S1PR3 SAMD1 SCLY SCUBE3 SDC4 SERPINA9 SERPINB2 SERPINE2 SFR1 SH2D4A SH3RF2 SHISA2 SLC16A6 SLC1A4 SLC20A1 SLC25A19 SLC38A1 SLC38A11 SLC3A2 SLC6A9 SLC7A11 SLC7A2 SLC7A5 SLCO2A1 SLCO4A1 SLFN11 SLFN13 SMAD9 SORBS1 SOX13 SPINT1 SPNS2 SPTBN2 SRSF12 ST6GALNAC2 ST6GALNAC5 STAT5A STRA6 STRIP2 SULF1 SVEP1 SYNE2 TAF4B TBX19 TENM2 TEX15 TFAP2A TFAP4 TFR2 TFRC TGFB1 THBD TIFA TIMP3 TIPIN TIRAP TLCD3A TLE2 TLR9 TMEM100 TMEM201 TMEM217 TMEM52B TNC TNFAIP3 TNFAIP6 TNFAIP8 TNFRSF11B TNFRSF21 TNFSF9 TP73 TPD52 TRAF1 TREX1 TRIB1 TRIB3 TRMT9B TRPA1 TSLP TUBA3C TUBA3D TUBA4A TUBA8 TUBB1 TUBB4A ULBP1 USH1C USP1 USP37 VASH2 VCAM1 VCAN VGF VLDLR WDR76 WNT9A ZFHX2 ZNF182 ZNF296 ZNF367 ZNF468 ZNF703 ZNF732 ZNF90 ZNRF3

Column: 41598_2017_10675_MOESM4_ESM.xlsx-Table_S5-Unnamed_23
Caption: genes, motor disease (162 genes), and brain malignancy (1,188 genes) (Fig. 10, Supplement B: **S10A,B**)  Supplement B Part 2
Genes (239): ABCA4 ACOX2 ADAMTS14 ADAMTSL1 ADAP2 ADGRA2 ADIRF ADRA1D ADRA2C AFAP1L2 AIF1L AJAP1 ALOX12 ANGPTL2 ANKEF1 AOX1 APOBEC3F APOBEC3G APOL1 APOL3 AR ARHGDIB ATP13A2 ATP6V1G2 ATP8A1 BMP4 C1QTNF6 C1R C1orf54 CADM4 CALCRL CAMK1G CAPS2 CATSPER1 CCDC102B CCRL2 CD4 CD82 CDC42EP5 CLEC3B CLU CNKSR3 CNN2 COL2A1 CYRIA CYS1 DAAM2 DCDC2 DGKB DMPK DNASE1L1 DOLK ECM2 ECSCR ENTREP2 EPHB6 ERAP1 ESAM ESPNL EXTL1 F2R F2RL2 FABP4 FAM131B FAM13C FAXDC2 FBXO6 FOXQ1 FRMD4B FZD2 G0S2 GALNT16 GBP1 GCNT4 GGT5 GJC1 GLT8D2 GNG7 GPR162 GPSM3 GXYLT2 H3C4 HDAC5 HEPH HEYL HHIP HLA-A HLA-B HLA-C HOPX HRCT1 HSPB6 IFI44L IFITM2 IFITM3 IGFN1 IL34 IL6R IQSEC2 IQSEC3 IRAK4 IRF9 ITGA10 ITGA7 ITGB1BP2 ITIH3 KALRN KLHL30 KRTAP1-5 KRTAP4-9 LASP1NB LDB3 LDHD LIN7B LRP4 LY6K LYRM9 MAF MAOA MAP2 MGAT3 MMP19 MMP2 MRPL53 MS4A4A MSTN MT1E MT1F MXRA8 MYLIP MYLK MYO18A MYOM1 MYRF NDRG4 NFKB1 NLRP1 NOD2 NQO1 NRG2 NRXN2 NYAP1 OAS2 OLFML1 OLFML2B OLFML3 OXT P2RX7 PAMR1 PBX1 PCOLCE PEAR1 PGF PGLYRP2 PIK3IP1 PLAAT4 PLAC9 PLCH2 PLEKHB1 POLD4 PPARG PPP2R2B PRELP PREX1 PSCA PTCH1 PTGIR PURG PYGM RAB30 RAB37 RAC2 RAG1 RASA4 RASGRP2 RCAN2 RDH5 RGN RGS14 RGS5 RIPOR2 RPSA2 RXFP1 S100A4 SATB1 SCG2 SEC16B SELENBP1 SELENOP SEMA6D SEMA7A SERPINB7 SERTAD4 SHANK1 SHROOM2 SIGLEC15 SLC2A12 SLC30A1 SLC37A1 SLC40A1 SNCG STING1 STON1-GTF2A1L SULT1A1 SUSD2 SYNPO SYTL5 TBXA2R TCEA3 TENT5B TGFB1 THEMIS TIRAP TLL2 TLR9 TM4SF1 TM4SF4 TMC4 TMC6 TMEM119 TMEM130 TMEM132B TMEM42 TMT1A TMT1B TNFRSF1B TNS2 TREX1 TRPV2 TSPAN1 TXNIP UACA UNC5C WBP1 WFDC1 ZNF365 ZNF385A ZNF587 ZNF664

Column: 41598_2017_10675_MOESM4_ESM.xlsx-Table_S5-Unnamed_24
Caption: genes, motor disease (162 genes), and brain malignancy (1,188 genes) (Fig. 10, Supplement B: **S10A,B**)  Supplement B Part 2
Genes (620): ABCA4 ABCB1 ABCG2 ABLIM2 ACOX2 ACTA1 ACTC1 ACVR1C ADAMTS14 ADAMTSL1 ADAMTSL4 ADAP2 ADGRA2 ADGRL2 ADIRF ADM2 ADRA1D ADRA2C AFAP1L2 AGPAT5 AIF1L AJAP1 AKR1C1 ALDH1A3 ALOX12 ANGPTL2 ANGPTL4 ANK3 ANKEF1 ANKLE1 ANKRD13B AOX1 AP3B2 APLN APOBEC3F APOBEC3G APOL1 APOL3 AR AREG ARFGEF3 ARG2 ARHGDIB ASNS ATF3 ATG9B ATP13A2 ATP1B2 ATP6V1G2 ATP8A1 BATF3 BEND3 BHLHE40 BHMT BIRC3 BMAL2 BMP4 BMP6 BMPER BRME1 BRSK2 C17orf58 C1QTNF1 C1QTNF2 C1QTNF6 C1R C1orf54 C2orf72 CAB39L CACHD1 CACNB4 CADM4 CALCRL CAMK1G CAPS2 CATSPER1 CBX2 CCDC102B CCL2 CCL20 CCL26 CCND2 CCNE1 CCNE2 CCRL2 CD274 CD4 CD82 CDC25A CDC42EP5 CDCA7 CDH2 CDT1 CELSR1 CFAP20DC CGAS CH25H CHAC1 CHAC2 CHAF1B CHAT CHRNA5 CISH CLEC3B CLMP CLSPN CLU CNGA3 CNIH2 CNKSR3 CNN2 COCH COL22A1 COL25A1 COL2A1 COL4A4 CREB5 CSPG5 CTSV CXCL1 CXCL6 CXCL8 CYP1B1 CYP27B1 CYRIA CYS1 CYTIP DAAM2 DAW1 DCDC2 DDN DERL3 DGKB DGKI DHRS13 DHRS3 DIO2 DKK2 DLGAP1 DMPK DNASE1L1 DOLK DONSON DUOX2 E2F7 ECM2 ECSCR EFEMP1 EGR1 EGR2 EGR3 ELAPOR2 ENC1 ENO3 ENTREP2 EPHB6 EPOP ERAP1 EREG ERG ERMN ESAM ESM1 ESPNL ETS2 EXOSC8 EXTL1 EZH2 EZR F2R F2RL2 F3 FABP4 FABP5 FAM111B FAM131B FAM13C FAM161A FAM184A FAM221A FAM81A FANCL FAXDC2 FBXO6 FNDC1 FOS FOXA1 FOXQ1 FRMD4B FZD2 G0S2 GAL GALNT16 GALNT18 GAP43 GATA6 GBP1 GCH1 GCNT4 GDF6 GFPT2 GGT5 GJA5 GJC1 GLI1 GLT8D2 GNG7 GPR162 GPR68 GPRC5B GPSM3 GPT2 GXYLT2 H3C1 H3C10 H3C3 H3C4 HAS3 HDAC5 HELLS HEPH HERC5 HES4 HES6 HEYL HHIP HLA-A HLA-B HLA-C HMCN1 HOPX HPDL HPSE HRCT1 HRH1 HS3ST1 HSPA1L HSPB6 ICAM1 ID2 IFI44L IFITM2 IFITM3 IFNAR2 IGFBP5 IGFN1 IL27RA IL34 IL6 IL6R IMPA2 INHBE IQSEC2 IQSEC3 IRAK4 IRF9 ITGA10 ITGA2 ITGA7 ITGB1BP2 ITIH3 ITPR3 IVNS1ABP JAK3 JAM2 JDP2 KALRN KCNC4 KCNQ5 KCTD12 KHK KIF1A KLF11 KLF4 KLF5 KLHL30 KREMEN2 KRT14 KRT16 KRT18 KRT9 KRTAP1-5 KRTAP4-9 LACC1 LASP1NB LDB3 LDHD LEP LHFPL2 LIN7B LOX LRP4 LRP8 LRRC17 LRRC8B LRRC8C LRRN3 LRRN4 LY6G5B LY6K LYPD6 LYPD6B LYRM9 MAF MANEAL MAOA MAP2 MAP3K8 MARCKSL1 MCM3 MEDAG MEST MFAP5 MGAT3 MISP MMP19 MMP2 MOCOS MRPL53 MS4A4A MSH6 MSTN MT1E MT1F MT3 MTAP MXRA5 MXRA8 MYB MYH2 MYLIP MYLK MYO18A MYO19 MYOM1 MYRF N4BP3 NALF1 NAV2 NCR3LG1 NDP NDRG4 NEB NFIB NFKB1 NFKBIA NIBAN1 NLRP1 NOD2 NOP56 NOS2 NPIPA1 NPIPB4 NQO1 NR2C2AP NR3C2 NR4A1 NR4A2 NRCAM NRG2 NRP2 NRXN2 NTN1 NTRK3 NYAP1 OAS2 OLFML1 OLFML2A OLFML2B OLFML3 OLR1 OPCML OR2W3 ORC1 OSBPL6 OXT P2RX5 P2RX7 PADI2 PAMR1 PAQR4 PASK PBX1 PCK2 PCOLCE PCSK9 PDXP PEAR1 PEG10 PGF PGLYRP2 PHGDH PIK3IP1 PIM1 PITX1 PKLR PKP1 PLAAT4 PLAC9 PLAT PLCH2 PLEKHB1 PMAIP1 PMP22 POLD4 POLE2 POSTN POTEI PPARG PPAT PPM1E PPP2R2B PRELP PREX1 PRG4 PROSER2 PRPS2 PRRG4 PSAT1 PSCA PTCH1 PTGIR PTGS2 PTHLH PTPRB PURG PYGM RAB30 RAB37 RAC2 RAD9B RAG1 RAMP1 RAPGEF5 RAPH1 RASA4 RASD1 RASGRP1 RASGRP2 RASGRP3 RBBP8 RCAN2 RDH10 RDH5 RELB RERG RETREG1 RFLNA RGN RGS14 RGS16 RGS2 RGS5 RIPOR2 ROR1 RORA RPL10L RPP25 RPSA2 RRAGD RTL9 RUNX1 RXFP1 S100A4 S1PR3 SAMD1 SATB1 SCG2 SCLY SCUBE3 SDC4 SEC16B SELENBP1 SELENOP SEMA6D SEMA7A SERPINA9 SERPINB2 SERPINB7 SERPINE2 SERTAD4 SFR1 SH2D4A SH3RF2 SHANK1 SHISA2 SHROOM2 SIGLEC15 SLC16A6 SLC1A4 SLC20A1 SLC25A19 SLC2A12 SLC30A1 SLC37A1 SLC38A1 SLC38A11 SLC3A2 SLC40A1 SLC6A9 SLC7A11 SLC7A2 SLC7A5 SLCO2A1 SLCO4A1 SLFN11 SLFN13 SMAD9 SNCG SORBS1 SOX13 SPINT1 SPNS2 SPTBN2 SRSF12 ST6GALNAC2 ST6GALNAC5 STAT5A STING1 STON1-GTF2A1L STRA6 STRIP2 SULF1 SULT1A1 SUSD2 SVEP1 SYNE2 SYNPO SYTL5 TAF4B TBX19 TBXA2R TCEA3 TENM2 TENT5B TEX15 TFAP2A TFAP4 TFR2 TFRC TGFB1 THBD THEMIS TIFA TIMP3 TIPIN TIRAP TLCD3A TLE2 TLL2 TLR9 TM4SF1 TM4SF4 TMC4 TMC6 TMEM100 TMEM119 TMEM130 TMEM132B TMEM201 TMEM217 TMEM42 TMEM52B TMT1A TMT1B TNC TNFAIP3 TNFAIP6 TNFAIP8 TNFRSF11B TNFRSF1B TNFRSF21 TNFSF9 TNS2 TP73 TPD52 TRAF1 TREX1 TRIB1 TRIB3 TRMT9B TRPA1 TRPV2 TSLP TSPAN1 TUBA3C TUBA3D TUBA4A TUBA8 TUBB1 TUBB4A TXNIP UACA ULBP1 UNC5C USH1C USP1 USP37 VASH2 VCAM1 VCAN VGF VLDLR WBP1 WDR76 WFDC1 WNT9A ZFHX2 ZNF182 ZNF296 ZNF365 ZNF367 ZNF385A ZNF468 ZNF587 ZNF664 ZNF703 ZNF732 ZNF90 ZNRF3
